Paper: PMC9418441
Gene lists read by software from the paper's tables and supplementary files (Rummagene). Names were converted to human gene symbols, whatever the organism studied; row order is not kept.

Column: mmc4.xlsx-S3a-Unnamed_1
Caption: Supplemental Table 3
Genes (53): ADGRB2 ADPRS AJUBA AP3S2 APOBEC3C ARMC9 ARSD BPNT1 CARS2 CEP89 CTSB DDX31 DFFA EPS8L1 FBXO17 FOXD1 GALNS GATD1 GPBP1L1 HINT1 ICMT IFITM10 INIP KIAA1143 LIMD1 MAP3K13 MAVS MEAK7 MFSD12 MRI1 NDE1 NOP14 NUP43 PDGFRB PEX26 PNPLA3 PPIA PPP4R3B PRKAR2A PSMB2 PSPH QTRT2 RNASEH1 RPL7L1 SGSH SPC24 SPRING1 SPTLC1 STEEP1 TANGO2 VOPP1 WDR73 XIAP

Column: mmc4.xlsx-S3b-Unnamed_1
Caption: Supplemental Table 3
Genes (104): ADGRB2 ADPRS AHR AHRR AJUBA AP3S2 APOBEC3C ARMC9 ARSD BPNT1 C2CD2 CARS2 CCNYL1 CENPN CEP89 CHAF1A COG7 COX18 CTSB CTSS CWF19L1 DDX31 DFFA DGKQ EPS8L1 F11R FAIM2 FBXO17 FCF1 FDX2 FOXD1 FOXRED2 GALNS GATD1 GINS4 GPBP1L1 GPN2 HES6 HINT1 ICMT IFITM10 ING5 INIP KIAA1143 LIMD1 MAP3K13 MAVS MDH2 MEAK7 METTL6 MFSD12 MRI1 NACA NAXD NDE1 NEDD4 NLRC5 NOP14 NUP43 PDGFRB PDP2 PEX26 PFDN5 PHAX PIP4K2B PLCD3 PLEC PNPLA3 PPIA PPP4R3B PRKAR2A PRKCSH PRPF4 PSMB2 PSPH PTPN14 QTRT2 RAB3IL1 RNASEH1 RPL7L1 SEC62 SGSH SH3PXD2B SLC35G2 SLC4A2 SPC24 SPRING1 SPTLC1 SRGAP2C SSR3 STEEP1 TANGO2 TIMM50 TM4SF19 TNFRSF1B TOMM40 TSPAN10 ULBP3 VOPP1 WDR73 WDR81 XIAP XPOT ZC3H3

Column: mmc4.xlsx-S3c-Unnamed_1
Caption: Supplemental Table 3
Genes (124): ACP7 ADGRB2 ADPRS AHR AJUBA AKR1C2 AP3S2 AP5B1 APOBEC3C ARMC9 ARSD BPNT1 C3 CAMKK1 CARS2 CENPN CENPO CEP72 CEP89 CLTCL1 COX18 CPD CPT1A CTSB DDX31 DFFA DHFR DNAAF10 DUSP11 DVL2 EPS8L1 FBXO17 FOXD1 GALNS GATC GATD1 GINS4 GNL3L GPBP1L1 H2AZ2 HINT1 HJURP ICMT IFITM10 INIP INPP5E KIAA1143 LAMC1 LIMD1 LONP2 MAN2B1 MAN2B2 MAP3K13 MAVS MDM2 MEAK7 MFSD12 MMADHC MOB3A MRI1 MRPL30 MTRF1L MYO1E NBPF14 NDE1 NDUFB1 NOP14 NOTCH2NLA NUP43 OPA3 PARVB PDE4DIP PDGFRB PEX26 PGAM5 PNPLA3 PPIA PPP4R3B PRKAR2A PRKCSH PRR11 PSMB2 PSPH QDPR QTRT2 RECQL RFC1 RNASEH1 RNF166 RPL23A RPL27A RPL28 RPL7L1 RPS19 RRP36 SAMD1 SDHAF4 SETD9 SGSH SLC16A6 SLC25A6 SLC4A2 SPC24 SPRING1 SPTLC1 SRP9 SSNA1 STEEP1 TACC3 TANGO2 TBC1D5 TIMM50 TIPE1 TNPO2 TRIM65 TRIM68 UPK3BL1 VOPP1 VPS28 WDR73 WNT7B XIAP XPOT ZSCAN5A

Column: mmc4.xlsx-S3d-Unnamed_1
Caption: Supplemental Table 3
Genes (141): ACOT9 ADGRB2 ADPRS AHR AJUBA ANAPC1 ANO8 AP1B1 AP3S2 APOBEC3C ARMC9 ARSD BMAL2 BPNT1 BRD3 CARS2 CASP9 CD6 CDH13 CENPN CEP89 CERT1 CFAP410 CHEK1 CTSB CTSS CWF19L1 DDX31 DFFA DNAJC24 EIF1AD EPS8L1 ERMARD F11R FAM187A FASTKD1 FBXO17 FCF1 FCHSD1 FKBP15 FOXD1 GALNS GATD1 GINS4 GNPNAT1 GOPC GPBP1L1 GPR108 GSR H2AZ2 HEATR3 HFE HINT1 HLA-A ICMT IFITM10 IFT22 INIP ITGA3 KIAA1143 KRT82 LDHA LDLR LIMD1 MAD2L1 MAP3K13 MAVS MEAK7 MED11 MED18 METTL2B MFSD12 MILR1 MPHOSPH6 MRI1 MRPS16 MRTFA NBPF12 NBPF9 NDE1 NDUFAF2 NOP14 NUCB1 NUP43 PARP10 PDGFRB PDP2 PEX26 PMEPA1 PNPLA3 PPIA PPP4R3B PRKAR2A PRR11 PSMB2 PSPH PUS7L PVR QPCTL QTRT2 RHBDF2 RNASEH1 RPL37A RPL7L1 RRP36 RSL1D1 RSPH3 SGF29 SGSH SLC4A2 SMYD4 SNRPD3 SPC24 SPRING1 SPTLC1 SRP9 SSR3 STAMBP STEEP1 SVIL TAF13 TANGO2 TCFL5 TEPSIN TMEM50A TOMM70 TRIM68 UBA52 UBC UBXN2B USP10 VOPP1 VPS53 WDR73 WIPI1 WWTR1 XIAP ZNF451 ZNF697 ZNF778 ZNRD2

Column: mmc5.xlsx-Sheet2-Gene_Name
Caption: Supplemental Table 4
Genes (10): ADAR ADARB2 AJUBA EGR1 GAPDH MAVS NCLN SPC24 VHL XIAP

Column: mmc3.xlsx-Sailor_sites-Unnamed_2
Caption: Supplemental Table 2
Genes (548): ABI2 ACOT9 ACP5 ACP7 ACTMAP ADAM17 ADGRB2 ADPRS AGPAT3 AHR AHRR AJUBA AKR1B10 AKR1C2 ALOX15B ANAPC1 ANAPC16 ANKRD27 ANO8 ANXA11 ANXA2 AOPEP AP1B1 AP3S2 AP5B1 APH1A APOBEC3C ARHGAP21 ARHGAP22 ARMC9 ARSD ASF1B ASMTL ATAD3A ATAD3B ATG12 ATP6V1E1 ATXN3 B2M BAG4 BCKDHA BET1L BIVM BLCAP BLVRA BMAL2 BORCS8 BPNT1 BPNT2 BRAT1 BRD3 BRI3 C15orf40 C1orf159 C2CD2 C3 CACNA1A CACTIN CAMKK1 CANT1 CAPN10 CARHSP1 CARS2 CASP9 CCDC102A CCDC74B CCDC86 CCL3 CCNYL1 CCT5 CD44 CD6 CD68 CD99 CDC42EP4 CDCA3 CDH13 CDR2L CEBPZOS CENPH CENPN CENPO CEP72 CEP89 CERT1 CFAP20 CFAP410 CHAF1A CHEK1 CINP CIRBP CLMP CLPTM1 CLTB CLTCL1 CMC2 CNOT12 CNPY2 CNRIP1 COG7 COG8 COL4A2 COL6A2 COPE COTL1 COX18 COX7A2L CPD CPNE1 CPT1A CRCP CSRP1 CTSB CTSD CTSS CTU2 CUX1 CWF19L1 DDOST DDX31 DESI1 DFFA DGKQ DHFR DHRS3 DIABLO DIRAS1 DKK3 DNAAF10 DNAJC24 DOHH DRAP1 DTNB DUSP11 DUSP4 DVL2 EEF1D EIF1AD EIF2AK2 EIF2B5 EIF4B EIF4G1 EIF4G2 EMC1 EML3 EMP2 EPS8L1 ERCC2 ERMARD EXOSC2 F11R FAIM2 FAM187A FASTKD1 FBXL18 FBXO17 FCF1 FCHSD1 FDX2 FKBP15 FOSL1 FOXD1 FOXRED2 FTCD GALNS GALNT7 GATC GATD1 GEM GET1 GGCX GINS4 GLB1 GNL3L GNPNAT1 GOPC GPBP1L1 GPN2 GPR108 GPS2 GSR H2AZ2 H6PD HCN2 HDGFL2 HEATR3 HES6 HFE HINT1 HJURP HLA-A HLA-B HMGA1 HNRNPA3 HOMER3 HPF1 HSF1 HSPA13 HSPD1 ICMT IFITM10 IFT22 IL11 ING5 INHBA INIP INPP5B INPP5E INTS1 IRAK1 ITGA3 KIAA1143 KRT82 KRTAP1-5 LAMC1 LDAH LDHA LDLR LIMD1 LONP2 LOXL2 LPIN1 LRRC15 LSG1 LSM4 LTAP1 LY6K LYRM2 MAD2L1 MAGT1 MAN1B1 MAN2B1 MAN2B2 MAP3K13 MAVS MBD3 MBOAT7 MCM4 MCRIP1 MDH2 MDM2 MEAK7 MED11 MED18 MED22 MEF2B METRNL METTL16 METTL2A METTL2B METTL6 MFSD1 MFSD12 MICAL1 MICAL3 MICALL2 MILR1 MINDY1 MLPH MLXIP MMADHC MMP3 MOB3A MPHOSPH6 MPI MRI1 MRPL30 MRPS16 MRTFA MRTO4 MT-ATP6 MT-CYB MT-ND1 MT-ND2 MT-ND3 MT-ND4L MTHFSD MTRF1L MTSS2 MVP MXRA7 MYO1C MYO1D MYO1E MZF1 NACA NACC1 NAMPT NAXD NBL1 NBPF1 NBPF12 NBPF14 NBPF9 NCOA4 NCOR2 NDE1 NDUFA2 NDUFAF2 NDUFB1 NDUFS4 NEDD4 NIBAN1 NLGN2 NLRC5 NOP14 NOTCH2NLA NT5C3B NUCB1 NUDCD1 NUP43 OPA3 ORC4 P3H3 PAICS PANK4 PAQR5 PARP10 PARVB PDE4DIP PDE6D PDGFA PDGFRB PDP2 PECR PEX26 PFAS PFDN5 PGAM5 PHACTR4 PHAX PHC2 PIGBOS1 PINLYP PIP4K2B PLCD3 PLEC PLEKHM1 PLIN3 PLXNB2 PMEPA1 PMPCA PNO1 PNPLA3 POLR1E POLR2I POLR2J POLR3D POM121C POMGNT1 POR POU2F2 PPIA PPIL2 PPP4R3B PPP6R3 PRELID1 PRKAR2A PRKCSH PRPF19 PRPF4 PRR11 PRRC2B PSMB2 PSMD12 PSMG3 PSPH PTPN14 PTPN18 PTPRN2 PUS7L PVR PXN QDPR QPCTL QTRT2 RAB3B RAB3IL1 RAD1 RCC1L RECQL REEP5 RFC1 RFC2 RHBDD3 RHBDF2 RIOK2 RMDN1 RNASEH1 RNF166 RNF25 RPAP1 RPL23 RPL23A RPL27A RPL28 RPL37A RPL7L1 RPS19 RRP36 RSL1D1 RSPH3 RTCB SACK1G SAMD1 SARAF SBDS SBNO2 SDF4 SDHAF4 SEC16A SEC62 SEPTIN9 SERPINB8 SERTAD1 SETD9 SFT2D1 SGF29 SGSH SGSM2 SH3PXD2B SHB SHKBP1 SIN3B SKA1 SLC16A6 SLC25A6 SLC30A5 SLC30A9 SLC35E1 SLC35E3 SLC35G2 SLC39A3 SLC4A2 SLC66A1 SLC9A3 SMG9 SMYD4 SNRPD3 SNU13 SPATA2L SPC24 SPNS3 SPRING1 SPTLC1 SRFBP1 SRGAP2C SRP9 SSNA1 SSR3 SSR4 ST3GAL1 ST3GAL2 STAG1 STAMBP STAT6 STEAP1 STEAP1B STEEP1 SUCLG2 SUN1 SURF4 SVIL TACC3 TAF13 TANGO2 TBC1D10B TBC1D2 TBC1D5 TBX3 TCF3 TCFL5 TCTA TEPSIN TGOLN2 THAP3 THAP4 THEMIS2 TIMM50 TIPE1 TLN1 TM4SF19 TMBIM1 TMED3 TMEM11 TMEM129 TMEM158 TMEM242 TMEM50A TNC TNFRSF1A TNFRSF1B TNIP1 TNPO2 TOMM40 TOMM70 TRIM56 TRIM65 TRIM68 TRIO TRIP6 TRMT2B TRUB2 TSC22D4 TSGA10IP TSPAN10 TTLL12 TWF1 TXNL1 UBA52 UBC UBE2L6 UBXN2B ULBP3 ULK1 UPF3A UPK3BL1 UQCRHL USP10 USP22 VAPA VOPP1 VPS26C VPS28 VPS33A VPS53 VPS72 VRK2 VTI1A WDR73 WDR81 WIPI1 WNT7B WWTR1 XIAP XPOT XRCC1 YBX1 YRDC ZC3H3 ZCWPW1 ZNF35 ZNF451 ZNF697 ZNF778 ZNRD2 ZSCAN5A ZWINT
